Paper: PMC8198876
Gene lists read by software from the paper's tables and supplementary files (Rummagene). Names were converted to human gene symbols, whatever the organism studied; row order is not kept.

Column: ijms-22-05789.nxml--Mutation
Caption: The most frequent genetic mutations in AML are summarized in **Table 1**  Mutational landscape in acute myeloid leukemiaNPM1DNMT3AFLT3-ITDFLT3-TKDIDH1/2TET2ASXL1CEBPARASKITKMT2A-PTDRUNX1TP53
Genes (8): DNMT3A ASXL1 NPM1 CEBPA RUNX1 KIT TET2 TP53
